Gene lists read by software from the paper's tables and supplementary files (Rummagene). Names were converted to human gene symbols, whatever the organism studied; row order is not kept.

Genes (7): CD8A CD19 CD24 CD46 CD27 ACE2 CD38
Column: mmc1.pdf-0-Antibody_target; mmc2.pdf-10-Antibody_target

Paper: PMC11426049
